Paper: PMC10291128 (part 3 of 5)
Source: Rummagene, which extracts columns of genes from supplementary tables. Genes are given as human symbols even where the study used another organism, and not in the table's order.

Column: Table_8.xlsx-Testis-Unnamed_1
Caption: Click here for additional data file
Genes (186): PSMD3, RING1, SRPK1, HLA-C, C4A, LY6G5C, PDE4A, MTMR3, H3C12, EHMT2, SLC39A7, ABCF1, PFKL, ZSCAN26, MAPKAPK5, DHX16, MICA, ZSCAN23, CLN3, MLN, POLR1H, HLA-B, BTNL2, C2, PRKD2, FHL3, H1-5, CD69, TCAP, BTN3A3, ZPBP2, IL27, APOM, C6orf136, ATP2A1, NCR3, DAXX, CLIC1, HLA-DOB, ZGLP1, ZNF311, HLA-DQA1, BTN1A1, SCAND3, RPP21, CTLA4, FDX2, NELFE, PRR15L, ITPR3, TRIM31, PGM1, HLA-DMA, SULT1A1, C4B, ASCC2, HLA-DRB1, ABT1, PHETA1, CFDP1, ZNF322, RASGRP1, RSBN1, HLA-DRB5, PSORS1C1, DDAH2, LEMD2, RNF39, OR2J2, H3C10, CLEC16A, VARS1, MDC1, PSMB9, BCL2L15, BTN3A1, NEU1, RPS26, GTF2H4, ARHGAP9, BTN2A2, SLC17A3, AP4B1, ZBTB22, HLA-G, OR14J1, NTN5, BTN2A1, TRIM15, AGER, H2BC1, PFKFB3, UBAC2, DXO, SYNGAP1, VPS52, RPS18, CYP21A2, IZUMO1, ZSCAN9, FLOT1, CTSH, IP6K3, NUPR1, BMP8A, ALDH2, PSORS1C2, DDX39B, TAP1, ZKSCAN4, NFKBIL1, HLA-DQB1, POU5F1, ZKSCAN3, SUOX, CD226, SYNGR2, CBX1, UQCC2, PPP1R11, PRSS16, AIF1, HLA-A, CUX2, BTN3A2, LY6G5B, SFTA2, GPANK1, MSH5, PRRT1, RNF5, TAP2, H2AC12, ZFP57, OR2H2, SKAP1, RASIP1, SYT6, UGT3A1, HLA-DQA2, TRIM39-RPP21, HLA-F, PRRC2A, DDR1, TSBP1, TUFM, FKRP, GPR18, MICB, VWA7, MAMSTR, PNPO, RGL2, NOTCH4, NFATC2IP, TCF19, TRIM40, OLFML3, LY6G6F, MOG, SLC1A2, TRIM27, VARS2, HMGN4, BRAP, PGBD1, THOC5, SNX11, HLA-DQB2, CAMSAP2, HSD17B8, HFE, HLA-DPA1, HLA-DPB1, ZNF184, WDR46, SULT1A2, WHR1, HSPA1B, LTA, SSTR3, CCHCR1, SKIC2, NIPSNAP1, ATP6V1G2, TRIM26

Column: Table_8.xlsx-Thyroid-Unnamed_1
Caption: Click here for additional data file
Genes (212): SFTA2, OLFML3, HLA-DPB1, ZNF184, CSF3, NIPSNAP1, DOCK9, TRIM38, HLA-DQA1, ZSCAN9, HLA-DRA, TCF19, SULT1A2, ABCF1, NFATC2IP, GABBR1, ZNF322, NELFE, MACF1, LY6G5B, BTN2A1, COL11A2, HSD17B8, RAB5B, EIF5A, BRD2, MPIG6B, PSMB9, NOTCH4, TAP2, C4B, IZUMO1, VARS2, SPRN, MICB, C2, AGPAT1, BTN2A2, RPP21, METTL1, MTF1, DDAH2, MTMR3, UBASH3A, EHMT2, TSFM, HMGN4, HLA-F, PHTF1, FLOT1, TYK2, HLA-DOA, NTN5, DAXX, ZSCAN31, CYP27B1, ZGLP1, HOXA1, LY6G6F, CDK5RAP3, CBX1, NAA25, PNPO, ZSCAN16, LSM2, VPS52, AP4B1, PLEKHM1, HOXA5, ZBTB12, HLA-C, LY6G5C, PRSS16, ATF6B, IP6K3, ATP2A1, ACBD4, ATP6V1G2, CCDC88B, TMPRSS3, HLA-A, MSH5, GLIS3, ALDH2, BAG6, GTF2H4, M6PR, CYP21A2, ITPR3, RNLS, SPRYD4, HLA-DRB5, TH, PPP1R18, CARMIL1, SBK1, PBX2, HLA-DOB, PGBD1, POLR1H, CAMSAP2, MDC1, SGF29, ZNF165, TRIM39-RPP21, HFE, HLA-E, TAPBP, NEIL2, C4A, PTPN2, HLA-DQA2, PRRT1, RPS26, SLC44A4, PGAP3, WDR46, PPP1R11, CSNK2B, SULT1A1, GNL1, ZSCAN12, PSORS1C1, ORMDL3, APOBR, BRAP, BTN3A1, RNF5, SP6, NUPR1, ZKSCAN8, HLA-DMA, LEMD2, LTA, ZNF391, ENTPD4, NRM, RMI2, RNF39, SMARCE1, WHR1, GRB7, ZSCAN26, VWA7, NFE2L1, MAGI3, PABPC4, PSORS1C2, ATP5MF, SCGN, IER3, CCHCR1, SUOX, B3GALT4, DXO, AGER, H2BC12, MUCL3, BLTP1, HLA-DMB, SKIC2, ZFP57, DCLRE1B, NEU1, ATP23, ABHD16A, CLEC16A, BAK1, UTP11, GPANK1, ABT1, PRKD2, HLA-DRB1, DDX39B, MTG1, HOXA7, DHX16, HLA-DPA1, ASCC2, RSBN1, PRR15L, BTN3A2, GSDMA, MICA, FKRP, ZNF311, PRRC2A, KLRG1, DDR1, PACSIN3, TRIM26, TUFM, LST1, TMEM116, UQCC2, HLA-DQB2, BTN3A3, MAPKAPK5, TRIM31, ZKSCAN3, HLA-G, TAP1, HLA-DQB1, RPS18, RING1, CLN3, LTB, VPS29, POU5F1, ZSCAN23, HLA-B, SCRN2

Column: Table_8.xlsx-Uterus-Unnamed_1
Caption: Click here for additional data file
Genes (133): ACE, HLA-DMB, HLA-DRA, SF3A3, GCDH, ZNF7, RNF5, TAP2, SULT1A2, ICOSLG, ZSCAN31, SEC61A2, C1QTNF4, HLA-DPB1, EHMT2, DNLZ, RPL8, POLR1H, C1GALT1, ZNF391, SNUPN, GPAT4, PCBD1, RPS26, CFDP1, ATP13A1, ARL14EP, PRSS16, DHX16, TNKS2, HLA-DQA1, HLA-DQB2, FKBPL, LY6G5B, SKIC2, HLA-DQA2, RPS18, MPIG6B, C4B, LINGO1, CAMK1D, AGER, ZNF251, HLA-C, RPAP1, RNASEH2C, NELFE, HLA-DOB, HLA-A, PRDX2, WHR1, ZGLP1, SLC44A4, RBL2, ZNF517, ATF6B, NUDT5, NOTCH4, ZNF322, LTK, ABCF1, TRIM66, DEUP1, GPANK1, BTN2A2, HLA-B, AGPAT1, KCNJ11, JMJD7, EXOSC6, MICA, CCHCR1, CALR, ATP6V1G2, PLA2G4B, DDAH2, BAK1, BTN3A2, ZSCAN26, MAPK13, SPTBN5, STK33, ZNF34, SYCE2, TAPBP, LY6G6F, TYRO3, PRRT1, NUCB2, HLA-DMA, TSPAN3, PSORS1C2, C4A, LY6G5C, NCR3LG1, CYP21A2, ZFP57, P2RX4, AP3S2, MICB, TUBG2, CKB, SNF8, DXO, C2, PSORS1C1, BTN3A1, MARK3, TUFM, KIFC2, FDX2, NAPEPLD, WDR46, HLA-DRB1, UTP11, GLO1, LTA, POU5F1, RNF39, HLA-DQB1, ABHD16A, MSH5, VARS2, HLA-DRB5, PSMB9, NOB1, ZNF250, ATP5MC1, NFAT5, ZSCAN23, MAN2C1, PDE2A, TCF19

Column: Table_8.xlsx-Vagina-Unnamed_1
Caption: Click here for additional data file
Genes (47): HLA-DQB2, HLA-DQA1, PSORS1C2, ATAT1, ZSCAN31, TRIM27, BTN3A2, BTNL2, SF3A3, CCHCR1, HLA-DRB5, FHL3, HLA-DMA, LY6G5C, BTN3A1, HLA-B, POU5F1, SULT1A2, RPS18, HLA-C, IZUMO1, ZSCAN23, HLA-DQB1, POLR1H, ZNF322, HLA-DQA2, VARS2, SMARCE1, RPS26, CUTA, C4A, MICB, HLA-E, HLA-DRB1, THOC5, UBASH3A, HLA-DOB, SKIC2, ZNF391, HLA-G, PFKL, CYP21A2, PSORS1C1, NOTCH4, ZFP57, ZSCAN26, MICA

Column: Table_8.xlsx-Whole_Blood-Unnamed_1
Caption: Click here for additional data file
Genes (212): HSPA1B, TUFM, IP6K3, HOXA1, PPP1R18, BATF3, BLK, HLA-G, PHETA1, SULT1A1, TYK2, SKAP2, HOXA4, WHR1, BCL2L15, UTP11, CYP21A2, BTN3A3, NAA25, SLC26A8, HLA-DOA, ADCY3, H4C12, MOG, POU5F1, BAG6, HLA-B, FKBPL, HOXB4, TMEM116, MTG1, HLA-DQA1, UBASH3A, SUOX, DDAH2, H2BC11, DXO, HLA-F, ATP2A1, SLC35G5, ITPR3, SYNGR2, HLA-DQA2, HLA-DOB, DDX39B, HLA-DPA1, ZMAT5, BAK1, H4C9, H3C6, TRIM27, CLIC1, PRRT1, GSDMB, NFKBIL1, OR2H2, AGER, GPSM3, CTSB, CDK5RAP3, MDC1, DNAJC27, APOM, ATP23, ORMDL3, MTMR3, GPANK1, POLR1H, NEU1, TAP1, HLA-DRB5, PHF1, NOTCH4, H2BC14, ZNF322, LST1, RPS26, LSM2, ABHD16A, C4A, HOXB2, ZFP57, HLA-E, PPP1R11, NTN5, STRN4, SH2B3, HLA-DRB1, EEF1AKMT3, ATAT1, PABPC4, MSH5, SULT1A2, ZBTB12, HMGN4, SKIC2, ATP6V1G2, NELFE, VARS2, PRSS16, SNX11, HOXA2, NRM, HOXA3, TAP2, LY6G5C, H2BC5, ATF6B, IL27, ITGB7, ABT1, EGFL8, PRRC2A, H2BC12, CSNK2B, PRKD2, C2, FAM167A, BCAR1, MICA, TRIM10, ZKSCAN4, HLA-DQB1, FOSL2, IKZF3, SPRN, ZBTB22, SPNS1, ZKSCAN3, BTN2A1, FKRP, BTN3A2, UQCR10, COL11A2, CFDP1, PSMB8, PZP, PPT2, HLA-DPB1, TRIM38, AP4B1, GABBR1, HLA-DMB, ZNF391, IER3, ZSCAN9, TMPRSS3, SEC14L3, PPP1R10, LIF, DDR1, TRIM39, TRIM15, SF3A3, HLA-C, NKAPL, SCRN2, CCDC88B, RNF5, ATXN2L, ICAM5, CENPW, VWA7, GPN3, CCHCR1, AFF3, HIPK1, SH2B1, TUBB, DHX16, LY6G5B, NEIL2, DAXX, PFKL, CLN3, HOXB3, SGF29, HLA-DMA, EHMT2, MICB, PSMB9, HLA-DQB2, TAPBP, HSD17B8, BTN3A1, DOK6, RNF39, RPS18, VARS1, SRPK1, GTF2H4, BMP8A, HOXA5, C4B, PBX2, TCF19, BTN2A2, HLA-A, ZSCAN26, NCR3, PRR3, FLOT1, C6orf136, TNXB, SLC44A4, M6PR, LTA, ALDH2, INPP5B, H4C8, AIF1, FAM216A

Column: Table_4.xlsx-RA-MAGMA_result-Unnamed_1
Caption: Click here for additional data file
Genes (92): AGER, GPSM3, SYNGAP1, OCA2, MUC21, TAP2, DXO, EGFL8, HLA-DQB2, MSH5, MUC22, ANKRD55, PSMB9, TRIM31, SKIC2, HLA-DQA1, TRIM40, LTB, CYP21A2, HLA-DMA, CFB, MUCL3, TRIM10, PTPN22, LST1, C6orf47, ATF6B, HLA-DPA1, MICB, PFDN6, HSPA1L, PSMB8, HLA-DPB1, WDR46, PSORS1C2, MPIG6B, TAPBP, C2, HLA-DQB1, EHMT2, ZBTB12, BTNL2, HLA-DRA, HLA-DRB1, ATP6V1G2, NOTCH4, GPANK1, NFKBIL1, BRD2, ABHD16A, RPS18, TRIM26, LEMD2, PPT2, SFTA2, KIFC1, HLA-DQA2, PHF1, LTA, FKBPL, RGL2, BAG6, PBX2, AIF1, TNF, PSORS1C1, RNF5, AGPAT1, HLA-DOA, LY6G5C, LY6G6C, DAXX, WHR1, HLA-DMB, SLC44A4, DDX39B, VARS2, HLA-B, LY6G6F, SAPCD1, NELFE, TSBP1, CUTA, PRRC2A, TNXB, MCCD1, VPS52, HLA-C, HSPA1A, ZBTB22, CSNK2B, MICA

Column: Table_4.xlsx-MS-MAGMA_result-Unnamed_1
Caption: Click here for additional data file
Genes (63): HLA-DRA, BAG6, AIF1, TRIM31, HLA-DMB, SLC44A4, MUCL3, CCHCR1, LY6G6C, TRIM10, OCA2, WHR1, HLA-DQB1, DDX39B, MICA, HLA-C, TSBP1, BRD2, ATF6B, PPT2, MOG, TCF19, ATP6V1G2, HLA-DQB2, HSPA1L, C6orf15, MSH5, GPSM3, HLA-DMA, NELFE, CFB, HLA-DRB1, MCCD1, TAP2, CLEC16A, TRIM26, RNF5, HSPA1A, NOTCH4, PSORS1C1, MUC21, AGER, MICB, PSMB9, BTNL2, TRIM40, TNXB, ZSCAN23, EHMT2, ABHD16A, HLA-DQA2, AGPAT1, PRRC2A, CDSN, POU5F1, PSORS1C2, CYP21A2, MUC22, C2, C6orf47, SAPCD1, SKIC2, NFKBIL1

Column: Table_4.xlsx-IBD-MAGMA_result-Unnamed_1
Caption: Click here for additional data file
Genes (24): EHMT2, HLA-DRB1, BTNL2, DAG1, IL10, HLA-DQB1, MST1, TRIM31, HLA-G, MICA, TAP2, ZNF365, BSN, JAK2, PSMG1, IL23R, GNA12, HLA-DRA, OCA2, NELFE, ATF6B, INAVA, NOD2, FCGR2A

Column: Table_4.xlsx-T1D_MAGMA_result-Unnamed_1
Caption: Click here for additional data file
Genes (332): BAG6, TUBB, OR2H1, DDR1, CFB, SLC25A37, RASIP1, TMEM116, MDC1, SLC17A1, RPS18, FDX2, MUC21, TRIM15, PNPO, SGF29, MOG, DDAH2, NF2, HLA-E, H4C13, ACAD10, CTLA4, NFKBIL1, H4C9, NAA25, BTN2A2, DCLRE1B, CAPSL, H2BC13, PBX2, GPX6, POU5F1, CUX2, HIPK1, AGER, GTF2H4, GPSM3, H2BC15, ERP29, APOBR, ZNF311, ZFP36L1, MAPKAPK5, ABT1, RAB5B, PLEKHM1, TNXB, NOTCH4, SIRPG, PDE4A, LST1, VPS52, BRD2, CCHCR1, FOSL2, CENPW, IL10, TRIM10, BACH2, PRR15L, HECTD4, PPP1R18, SLC17A2, H2BC5, PRSS16, PHF1, BCL2L15, HSD17B8, PSORS1C2, AIF1, ZKSCAN8, H3C3, SPTBN1, PHC1, ZSCAN16, ATP2A2, CDSN, SLC1A2, ZBTB9, CTRB1, CTRB2, GCA, HLA-G, RPS6KA4, HLA-B, PTPN2, CYP21A2, MSH5, GNL1, HLA-DMA, SRPK1, OR11A1, TRAFD1, PTPN22, PGBD1, PRRC2A, DDX39B, FLOT1, MUCL3, NRM, ZSCAN26, PHETA1, POM121L2, VWA7, BTN1A1, INS, CCDC63, PPT2, BTN3A2, MLN, RPP21, ALDH2, CLN3, EGFL8, H3C12, SCAND3, NELFE, ASZ1, DEXI, OR12D2, SLC44A4, GPX5, COPZ2, CDC37, PRR3, HSPA1B, ZSCAN9, PRKD2, LSM2, NKAPL, NUPR1, PPP1R11, ZSCAN12, OCA2, SLC17A3, SP2, ITPR3, OR2B2, MAMSTR, H4C1, ATF6B, ITGB7, COL11A2, C6orf47, APOM, ZNF165, SKIC2, SYNGAP1, HLA-DQB1, CTSH, VARS1, ABHD16A, POLR1H, OR5V1, IFT81, GABBR1, LTA, DXO, TCF19, TNP2, BTNL2, CAMSAP2, KIFC1, LY6G6C, ATAT1, IER3, CLEC16A, NEURL4, MUC22, TRIM27, CD28, HLA-DQB2, OLFML3, SCGN, LY6G5B, FKBPL, HLA-DMB, TNFRSF11B, RMI2, TRIM39-RPP21, IL2RA, HLA-DQA2, RING1, SKAP2, LHFPL5, IL27, MICA, PFDN6, OR10C1, ATP6V1G2, CCDC88B, ASCC2, MTG1, H1-5, CARMIL1, TYK2, C2, HSPA1A, ZSCAN31, GPR18, TRIM26, B3GALT4, IKZF4, FKBP5, ABCF1, RSBN1, H2AC16, RNF39, UBD, SAPCD1, LY6G5C, HLA-DPA1, CDK2, RPL6, H3C11, CABP7, CD226, BRAP, AIRE, TRIM31, TRIM40, ZBTB22, IL21, AP4B1, PHTF1, TRIM39, STAT4, MPIG6B, RXRB, HLA-DOA, H2BC7, DHX16, AGO2, HLA-C, ATXN2, RIN3, ZBTB12, TAPBP, TAP1, CSNK2B, IGF2, WHR1, WDR46, PPTC7, RNF5, NOTCH2, RGL2, ZGLP1, SLC17A4, PNMT, FYN, PGM1, RPS26, SFTA2, H2BC17, ARHGAP27, H4C8, M6PR, H2BC12, BAK1, TSBP1, ZNF322, SLC39A7, MRPS18B, ZKSCAN4, H2AC12, HLA-DRA, SLC26A8, HLA-DQA1, HLA-DOB, TAP2, C6orf136, LEMD2, TCTN1, FUT2, H1-1, HORMAD2, GSDMB, OR14J1, NCR3, PRRT1, LY6G6D, MICB, BTN2A1, TNF, DAXX, OR2J2, TRIM38, EHMT2, AGPAT1, HFE, INPP5B, HLA-A, H2BC11, INS-IGF2, ZPBP2, IL2, ZMAT5, GPANK1, ZKSCAN3, HLA-F, UBASH3A, BTN3A1, GATA3, MCCD1, VARS2, PSORS1C1, UQCR10, PSMB9, SULT1A1, SULT1A2, SH2B3, BTN3A3, ERBB3, HSPA1L, MTMR3, ZNF184, OR12D3, RNLS, PSMB8, MAGI3, HMGN4, OR2H2, HLA-DPB1, LY6G6F, PTPN11, C6orf15, ZFP57, CLIC1, SUOX, ZSCAN23

Column: fimmu-14-1160397.pdf-6-Gene
Genes (9): ATF6B, HLA-DRA, HLA-DQB1, BTNL2, TAP2, MICA, TRIM31, NELFE, EHMT2

Column: Table_6.xlsx-MS-e-MAGMA_result-Unnamed_1
Caption: Click here for additional data file
Genes (139): TRIM26, MUCL3, MICALL2, MUC22, PPP1R11, LSM2, SLC44A4, AIF1, TAP2, WDR46, LY6G6F, TRIM40, TRIM27, CLEC16A, HLA-DQA2, CDSN, HSPA1L, HSPA1A, NRM, TAP1, ABCF1, GTF2H4, RPS18, VARS1, ATP6V1G2, NEU1, ZFP57, HLA-DRB5, HSPA1B, RXRB, MSH5, ZSCAN23, TAPBP, MUC21, PSMB8, HLA-A, LST1, RNF5, VWA7, TSBP1, RNF39, C4B, PRR3, C6orf47, HLA-C, ABHD16A, LY6G5C, POU5F1, BRD2, FLOT1, MDC1, B3GALT4, VARS2, CLN8, SYNGAP1, GNL1, TRIM10, CLIC1, PRRT1, LY6G6C, PBX2, MICB, LTA, DDAH2, PGBD1, AGER, RGL2, HLA-DOA, MOG, MICA, TRIM39-RPP21, HLA-DRB1, SKIC2, VPS52, PCTP, LY6G5B, NOTCH4, DDR1, NELFE, HLA-DQB2, MPIG6B, TNF, HLA-DPA1, PSMB9, HLA-DOB, GPSM3, SLC39A7, HLA-DPB1, NFKBIL1, PRRC2A, C2, HSD17B8, C6orf15, TUBB, POLR1H, PPT2, DXO, AGPAT1, CCHCR1, ZBTB22, NUDT1, BTNL2, TCF19, ZSCAN12, HLA-DMA, BAK1, EHMT2, CYP21A2, OR2H2, GPANK1, DDX39B, ZBTB12, TRIM15, BAG6, PSORS1C1, HLA-DQB1, HLA-E, HLA-DQA1, WHR1, PPP1R18, NCR3, APOM, RPP21, HLA-B, TNXB, HLA-DRA, C4A, CFB, EGFL8, SFTA2, CSNK2B, GABBR1, ATF6B, HLA-G, TRIM31, PSORS1C2, FKBPL, HLA-F, TRIM39

Column: Table_6.xlsx-Adipose_Subcutaneous-Unnamed_1
Caption: Click here for additional data file
Genes (60): GPANK1, ZBTB12, MICA, PSMB9, HLA-DOA, FLOT1, C4B, LTA, PRRT1, POLR1H, HLA-B, PBX2, ATF6B, HLA-G, HLA-DQA1, PPP1R11, HLA-DOB, HLA-DMA, MSH5, PSORS1C1, NFKBIL1, NCR3, GABBR1, NOTCH4, VARS2, TUBB, POU5F1, AIF1, HLA-DQB2, HLA-A, HLA-DRB5, WHR1, HLA-DRA, HLA-C, LY6G5B, AGER, SKIC2, HLA-E, TCF19, TAP2, BAK1, TRIM39, HLA-DQA2, ATP6V1G2, NRM, CCHCR1, MICB, PSORS1C2, HLA-DQB1, PRRC2A, HLA-DRB1, C4A, CYP21A2, C2, LY6G5C, ZFP57, DDX39B, HLA-F, BAG6, ABCF1

Column: Table_6.xlsx-Adipose_Viscera-Unnamed_1
Caption: Click here for additional data file
Genes (50): HLA-B, HLA-DOB, POLR1H, BAG6, HLA-DQA1, HLA-DRA, PBX2, POU5F1, ZFP57, HLA-DRB5, NEU1, HLA-DQA2, VARS2, RNF39, CYP21A2, HLA-A, LY6G5C, MDC1, TCF19, ATF6B, TAP2, NOTCH4, HLA-E, MICA, DDAH2, LY6G5B, HSPA1B, SKIC2, HLA-G, HLA-DRB1, LST1, FLOT1, PSMB9, HLA-DQB1, HLA-DQB2, PSORS1C1, AIF1, AGER, HLA-DMA, C4A, BAK1, CCHCR1, PRRT1, MICB, ATP6V1G2, PSORS1C2, ABCF1, VWA7, CSNK2B, HLA-C

Column: Table_6.xlsx-Adrenal_Gland-Unnamed_1
Caption: Click here for additional data file
Genes (30): NOTCH4, AGER, C4A, PSORS1C2, ATP6V1G2, HLA-DRB5, PSORS1C1, HLA-DQB2, RNF5, MICB, HLA-C, CCHCR1, BTNL2, SKIC2, C4B, HLA-F, LY6G5B, HLA-G, TNXB, VARS2, ATF6B, HLA-DOB, MICA, HLA-DQA1, HLA-DQB1, ZFP57, HLA-B, HLA-DQA2, PRRT1, CYP21A2

Column: Table_6.xlsx-Artery_Aorta-Unnamed_1
Caption: Click here for additional data file
Genes (49): MOG, BAG6, BRD2, SKIC2, VARS2, HLA-DOB, HLA-DQA1, MICB, MICALL2, ATP6V1G2, RGL2, DDX39B, NELFE, PSMB9, ZFP57, C4A, POLR1H, CFB, TCF19, ABHD16A, AIF1, HSD17B8, GPANK1, PSORS1C2, TAP2, HLA-DQB2, HLA-DQB1, HLA-DQA2, CCHCR1, HLA-DRB5, HLA-A, PPP1R18, AGER, C2, ABCF1, LY6G5B, HLA-DRB1, LTA, CYP21A2, MICA, PSORS1C1, HLA-B, ATF6B, HLA-G, C4B, POU5F1, NOTCH4, HLA-C, PRRC2A

Column: Table_6.xlsx-Artery_Coronary-Unnamed_1
Caption: Click here for additional data file
Genes (25): LY6G5B, VARS2, HLA-DRB5, HLA-DQB2, PSORS1C2, HLA-DRB1, CCHCR1, HLA-DOB, MICA, HLA-DQA1, POU5F1, HLA-G, BAG6, CYP21A2, HLA-A, ABCF1, NOTCH4, HLA-DQB1, HLA-C, TAP2, PSORS1C1, FLOT1, HLA-B, HLA-DQA2, ZFP57

Column: Table_6.xlsx-Artery_Tibial-Unnamed_1
Caption: Click here for additional data file
Genes (59): C4B, FLOT1, PSORS1C2, TRIM26, CFB, ATP6V1G2, NOTCH4, HLA-DRB5, POU5F1, HLA-DQB2, DDX39B, ZFP57, CYP21A2, HLA-C, PSORS1C1, ZBTB12, HLA-B, TCF19, LY6G5B, HLA-G, MDC1, ABCF1, CCHCR1, HLA-F, MICA, AIF1, BRD2, SKIC2, TRIM39-RPP21, PBX2, HLA-DRB1, C4A, PSMB9, GNL1, HLA-A, RPP21, PRRT1, MICB, HLA-DQA1, TAPBP, ATF6B, BAG6, OR2H2, MSH5, PPT2, NELFE, HLA-DOB, HLA-DQA2, HLA-DQB1, TAP2, HLA-DRA, MOG, ABHD16A, AGER, VARS2, LY6G5C, RNF5, HSPA1B, WHR1

Column: Table_6.xlsx-Brain_Amygdala-Unnamed_1
Caption: Click here for additional data file
Genes (14): HLA-DQA2, HLA-C, POU5F1, CYP21A2, HLA-DQA1, HLA-DQB2, LY6G5C, HLA-DRB5, ATF6B, HLA-DOB, BAG6, HLA-DQB1, PPP1R18, HLA-DRB1

Column: Table_6.xlsx-Brain_Anterior_cingulate_cortex-Unnamed_1
Caption: Click here for additional data file
Genes (20): HLA-DQB2, LY6G5B, SKIC2, POLR1H, TAP2, HLA-DQA1, BAG6, LY6G5C, HLA-DRB1, ATF6B, HLA-DRB5, HLA-DQB1, NOTCH4, HLA-DQA2, HLA-B, HLA-DRA, HLA-DOB, CYP21A2, HLA-C, MICB

Column: Table_6.xlsx-Brain_Caudate_basal_ganglia-Unnamed_1
Caption: Click here for additional data file
Genes (26): ATF6B, CSNK2B, NOTCH4, MICA, AGPAT1, EHMT2, HLA-B, POU5F1, MPIG6B, HLA-DQA1, HLA-DQB2, HLA-DRB1, HLA-DRB5, TAP2, HLA-DQA2, HLA-DOB, LY6G5C, CYP21A2, HLA-C, LY6G5B, BAG6, POLR1H, SKIC2, BTNL2, CCHCR1, HLA-DQB1

Column: Table_6.xlsx-Brain_Cerebellar_Hemisphere-Unnamed_1
Caption: Click here for additional data file
Genes (33): HLA-F, SKIC2, BRD2, HLA-DQA1, HLA-B, ATP6V1G2, HLA-DMA, HLA-DQB1, HLA-DQA2, HLA-A, NFKBIL1, MDC1, HLA-DPA1, HLA-DOB, HLA-DQB2, C4A, MICB, CYP21A2, HSPA1L, LY6G5C, AGPAT1, POLR1H, TCF19, LY6G5B, POU5F1, HLA-DRB1, LTA, BAG6, HLA-C, ABCF1, TAP2, HLA-DRB5, PSORS1C1

Column: Table_6.xlsx-Brain_Cerebellum_tissue-Unnamed_1
Caption: Click here for additional data file
Genes (43): POLR1H, HLA-G, HLA-DQA1, NFKBIL1, TCF19, HLA-C, WDR46, RPP21, VARS2, CYP21A2, HLA-DRB5, TAP1, LTA, POU5F1, PPT2, SKIC2, TRIM39-RPP21, HLA-DRB1, HLA-DPA1, CCHCR1, HLA-A, C4A, MDC1, HLA-DQB1, DDX39B, NOTCH4, HLA-F, HLA-DOB, AGER, HSPA1L, BAG6, HLA-B, FLOT1, PSORS1C1, MICB, MICA, TAP2, LY6G5C, NRM, HLA-DQB2, RNF5, HLA-DQA2, LY6G5B

Column: Table_6.xlsx-Brain_Cortex-Unnamed_1
Caption: Click here for additional data file
Genes (28): HLA-DRB5, HLA-B, POLR1H, HLA-DQA2, LY6G5C, BRD2, BTNL2, VARS2, MICA, HLA-DQB2, HLA-DRB1, HLA-DQB1, ATF6B, LY6G6C, C4A, POU5F1, NOTCH4, HLA-C, HLA-DQA1, NRM, ZBTB22, LY6G5B, HLA-DOB, BAG6, HSPA1A, RNF5, TAP2, SKIC2

Column: Table_6.xlsx-Brain_Frontal_Cortex_BA9-Unnamed_1
Caption: Click here for additional data file
Genes (27): HLA-DQA2, HLA-DRA, MICA, HLA-DOA, TAP2, CYP21A2, MICB, HLA-B, HLA-DQA1, POU5F1, HLA-DQB2, MSH5, HLA-C, NOTCH4, HLA-DMA, VWA7, BRD2, HLA-DRB1, HLA-DOB, HLA-DRB5, HLA-DPA1, SKIC2, ATF6B, LY6G5B, HLA-DQB1, LY6G5C, BAG6

Column: Table_6.xlsx-Brain_Hippocampus-Unnamed_1
Caption: Click here for additional data file
Genes (20): HLA-DRB1, PSORS1C2, HLA-A, HLA-DOB, HLA-DQA1, POU5F1, CYP21A2, NOTCH4, BAG6, TAP2, HLA-DQB2, C4B, HLA-DRB5, ZSCAN23, HLA-C, HLA-DQB1, LY6G5B, ATF6B, HLA-DQA2, POLR1H

Column: Table_6.xlsx-Brain_Hypothalamus-Unnamed_1
Caption: Click here for additional data file
Genes (21): CYP21A2, LY6G5B, HLA-B, BAG6, HLA-C, TAP2, HLA-DRB5, VARS2, HLA-DQA1, MICA, HLA-DQA2, PSORS1C1, POU5F1, HLA-G, HLA-DOB, ATF6B, HLA-DQB2, HLA-DRB1, HLA-DQB1, NOTCH4, LY6G5C

Column: Table_6.xlsx-Brain_Nucleus_accumbens_basal_g-Unnamed_1
Caption: Click here for additional data file
Genes (32): HLA-DQA1, CYP21A2, POU5F1, TCF19, EHMT2, HSPA1L, HLA-DRB5, LY6G5B, BRD2, TAP2, MICA, VARS2, HLA-B, PSMB9, HLA-F, LY6G6C, BAG6, HLA-DQA2, HLA-DOB, HLA-A, CSNK2B, HLA-DQB1, C2, SKIC2, NOTCH4, HLA-DRB1, LY6G5C, HLA-DQB2, C4B, BTNL2, ATF6B, HLA-C

Column: Table_6.xlsx-Brain_Putamen_basal_ganglia-Unnamed_1
Caption: Click here for additional data file
Genes (21): TAP2, HLA-B, BAG6, EHMT2, HLA-DQA2, HLA-C, HLA-DQB2, HLA-DOB, POU5F1, HLA-DQB1, HLA-DRB5, C4B, NOTCH4, HLA-DQA1, LY6G5B, MICB, LY6G5C, HLA-DRB1, ATF6B, MICA, CYP21A2

Column: Table_6.xlsx-Brain_Spinal_cord_cervical_c-1-Unnamed_1
Caption: Click here for additional data file
Genes (13): HLA-DRB1, HLA-DQA2, HLA-C, VARS2, CCHCR1, ATF6B, HLA-DQB2, HLA-DQB1, HLA-DRB5, HLA-DOB, SKIC2, LY6G5C, HLA-DQA1

Column: Table_6.xlsx-Brain_Substantia_nigra-Unnamed_1
Caption: Click here for additional data file
Genes (14): SFTA2, HLA-C, HLA-DQB1, HLA-DRB1, LY6G5C, RPP21, POU5F1, HLA-DQA2, HLA-DQA1, HLA-DQB2, HLA-DRB5, TRIM39-RPP21, HLA-DOB, ATF6B

Column: Table_6.xlsx-Breast_Mammary-Unnamed_1
Caption: Click here for additional data file
Genes (45): C4B, CCHCR1, ATP6V1G2, SKIC2, CYP21A2, HLA-A, HLA-G, MICB, HLA-DOB, POLR1H, HLA-DQA2, MICA, NOTCH4, WHR1, BAG6, POU5F1, HLA-DRA, LY6G5C, HLA-B, HLA-DRB5, HLA-DPA1, C2, VARS2, C4A, C6orf15, ZFP57, PRRT1, ABHD16A, TCF19, HLA-C, ATF6B, AGER, HLA-DQB2, HLA-DRB1, DDX39B, TAP2, RNF5, LY6G5B, PSMB9, PSORS1C2, HLA-DQB1, LST1, PSORS1C1, FLOT1, HLA-DQA1

Column: Table_6.xlsx-Cells_EBV-transformed_lymphocyt-Unnamed_1
Caption: Click here for additional data file
Genes (21): SKIC2, CCHCR1, AGER, PSMB9, AIF1, MICA, TCF19, VARS2, POU5F1, HLA-DRB5, MICB, HLA-DQB1, ZFP57, HLA-A, HLA-DQA2, HLA-DQB2, HLA-DRB1, HLA-C, HLA-DQA1, HLA-F, NOTCH4

Column: Table_6.xlsx-Colon_Sigmoid-Unnamed_1
Caption: Click here for additional data file
Genes (38): HLA-G, ABCF1, HLA-DRB1, CLN8, SKIC2, BRD2, HLA-DQA1, CCHCR1, HLA-DQB2, HLA-B, POU5F1, TAP2, AGER, HLA-DQA2, ATF6B, LTA, HLA-C, PSORS1C1, HLA-DQB1, VARS2, AGPAT1, HLA-A, C4B, HLA-F, TCF19, ZFP57, LY6G5B, PPP1R11, MICA, HLA-DRB5, PSORS1C2, HLA-DOB, CSNK2B, BAG6, ATP6V1G2, C4A, NOTCH4, CYP21A2

Column: Table_6.xlsx-Colon_Transverse-Unnamed_1
Caption: Click here for additional data file
Genes (41): BAG6, RNF5, TCF19, MICA, PSORS1C2, HLA-DQB2, RNF39, HLA-DRB1, VARS2, ATP6V1G2, TRIM40, HLA-DQA2, ZFP57, EGFL8, HLA-DQB1, PSORS1C1, HLA-G, C4B, PRRT1, HLA-B, WHR1, POU5F1, NOTCH4, AGPAT1, SKIC2, CCHCR1, AGER, HLA-C, LY6G5B, ATF6B, HLA-F, MICB, C4A, PRRC2A, HLA-DOB, HLA-DQA1, CYP21A2, HLA-DRB5, TRIM31, DDX39B, TAP2

Column: Table_6.xlsx-Esophagus_Gastroesophageal_Junc-Unnamed_1
Caption: Click here for additional data file
Genes (47): HLA-DRB5, HLA-A, HLA-G, HLA-DQB2, SKIC2, HLA-C, TCF19, PSORS1C2, C4B, C4A, TAP2, LY6G5B, MICB, VARS2, PBX2, POU5F1, HLA-DOB, MICA, C2, CSNK2B, ZFP57, EGFL8, NOTCH4, MDC1, HLA-DQB1, ABCF1, OR2H2, PSORS1C1, DDX39B, CYP21A2, LST1, ATF6B, ZBTB12, CCHCR1, ATP6V1G2, HLA-DQA2, HLA-DRA, HLA-DQA1, GPANK1, PGBD1, HLA-DRB1, LY6G5C, ABHD16A, BAG6, HLA-B, AGER, MOG

Column: Table_6.xlsx-Esophagus_Mucosa-Unnamed_1
Caption: Click here for additional data file
Genes (58): C4B, SFTA2, HLA-DRB1, SLC44A4, MUC22, MICB, LY6G5B, AGER, ZSCAN12, SKIC2, HLA-G, TRIM31, HLA-C, FKBPL, HLA-E, WHR1, RNF39, CLIC1, C4A, HLA-DQA2, C2, PSORS1C1, VARS2, MICA, NOTCH4, HLA-DQB1, PSMB9, LY6G5C, HLA-F, CYP21A2, NRM, HLA-DQB2, ATP6V1G2, LY6G6C, HSPA1B, AIF1, TAP2, CCHCR1, HLA-DRB5, ZFP57, HSPA1L, LY6G6F, MUC21, MPIG6B, HLA-DQA1, ATF6B, HLA-B, TRIM27, DDAH2, PRRT1, POU5F1, POLR1H, PSORS1C2, HLA-DOB, TCF19, GTF2H4, HLA-A, SLC39A7

Column: Table_6.xlsx-Esophagus_Muscularis-Unnamed_1
Caption: Click here for additional data file
Genes (49): CYP21A2, HLA-F, HLA-C, SKIC2, HLA-A, MICB, HLA-DRB5, ABCF1, HLA-DQB2, ATP6V1G2, B3GALT4, PSORS1C1, BRD2, PRRC2A, LY6G5C, HSPA1B, RNF5, VARS2, TAP2, MICA, AGER, EGFL8, LTA, C4A, HLA-DRB1, MDC1, HLA-DQB1, CCHCR1, HLA-DQA1, DXO, ZBTB12, ATF6B, HLA-DQA2, C4B, BAG6, NOTCH4, ZFP57, HLA-B, PSORS1C2, NRM, HLA-DOB, LY6G5B, POU5F1, CSNK2B, LST1, HLA-DRA, AGPAT1, TCF19, HLA-G

Column: Table_6.xlsx-Heart_Atrial_Appendage-Unnamed_1
Caption: Click here for additional data file
Genes (39): NOTCH4, VWA7, ZFP57, HLA-B, HLA-C, TAP2, HLA-DRB1, HLA-DRB5, HLA-DOA, CYP21A2, NRM, APOM, HLA-DOB, PSORS1C2, TCF19, HLA-DQB2, CCHCR1, HLA-DQB1, MICA, HLA-DPA1, ATF6B, BAG6, LY6G5B, SKIC2, HLA-A, C4A, HLA-DQA1, VARS2, HLA-DQA2, HLA-DMA, POU5F1, GABBR1, PSORS1C1, ABHD16A, DDX39B, RXRB, MICB, C4B, CSNK2B

Column: Table_6.xlsx-Heart_Left_Ventricle-Unnamed_1
Caption: Click here for additional data file
Genes (40): MICB, ZFP57, HLA-DQA2, C4A, RNF5, NELFE, C4B, MICA, OR2H2, HLA-B, VARS2, ABCF1, TAP2, PSORS1C2, ATF6B, SKIC2, ABHD16A, LY6G5B, MOG, NOTCH4, HLA-C, HLA-DQB2, AGER, HLA-DRB5, DDX39B, NCR3, HLA-DQB1, CSNK2B, POU5F1, HLA-DRB1, HLA-DQA1, LY6G5C, CCHCR1, AGPAT1, CYP21A2, HLA-DOB, HLA-A, AIF1, GABBR1, PSORS1C1

Column: Table_6.xlsx-Liver-Unnamed_1
Caption: Click here for additional data file
Genes (32): HLA-A, CCHCR1, C4B, PSORS1C1, AGPAT1, VARS2, CYP21A2, HLA-DQB1, DXO, HLA-DRB1, HLA-DQB2, MSH5, PSORS1C2, PRRC2A, ATF6B, ZFP57, MICA, C4A, MICB, NOTCH4, CLEC16A, HLA-B, LY6G5B, HLA-DRB5, HLA-F, HLA-DQA1, POU5F1, NFKBIL1, HLA-DQA2, HLA-G, HLA-DOB, HLA-C

Column: Table_6.xlsx-Lung-Unnamed_1
Caption: Click here for additional data file
Genes (55): HLA-DOA, PSORS1C2, HLA-G, NELFE, CYP21A2, HLA-DRB1, ATP6V1G2, HLA-DRB5, ABCF1, CFB, SFTA2, DDAH2, HLA-B, HLA-F, MICB, HLA-DQA2, HLA-DQB1, HLA-DQB2, HLA-DOB, BAG6, SKIC2, CSNK2B, HLA-DQA1, ATF6B, ZFP57, POLR1H, NCR3, PRRC2A, PSMB9, TRIM26, HLA-C, C4A, LST1, CCHCR1, C4B, LY6G5C, NOTCH4, TCF19, PSORS1C1, POU5F1, VARS2, TRIM31, RNF39, PRRT1, TAP2, DDX39B, HLA-A, LY6G5B, MICA, MSH5, AIF1, WHR1, FLOT1, ABHD16A, PPP1R11

Column: Table_6.xlsx-Minor_Salivary_Gland-Unnamed_1
Caption: Click here for additional data file
Genes (15): HLA-DRB1, PSORS1C2, ZFP57, HLA-DQA2, CLN8, ATF6B, HLA-C, HLA-DQB1, MICA, HLA-DQA1, HLA-DQB2, C6orf15, HLA-DRB5, PSORS1C1, NOTCH4

Column: Table_6.xlsx-Muscle_Skeletal-Unnamed_1
Caption: Click here for additional data file
Genes (55): HLA-F, VARS2, HLA-G, HSD17B8, HLA-DQB1, PSORS1C1, TRIM39-RPP21, LTA, MICA, BAG6, DDAH2, RNF5, HLA-DMA, RPP21, GABBR1, C4B, WHR1, HLA-C, POU5F1, VPS52, CSNK2B, DDX39B, AGER, HSPA1B, VWA7, HLA-A, APOM, PSMB9, HLA-DRB5, EHMT2, HLA-DQA2, SKIC2, PBX2, LY6G5B, ABCF1, LY6G5C, PRRC2A, CYP21A2, TRIM26, HLA-DOB, PSORS1C2, ATF6B, CCHCR1, HLA-DRB1, TAP2, NOTCH4, MICB, LST1, C4A, HLA-DQB2, GPANK1, TCF19, HLA-B, HLA-DQA1, HLA-DRA
